Paper: PMC6013244
Gene lists read by software from the paper's tables and supplementary files (Rummagene). Names were converted to human gene symbols, whatever the organism studied; row order is not kept.

Column: pone.0198323.s004.docx-0-Gene_ID; pone.0198323.s004.docx-0-Gene_Symbol
Caption: of the cluster forming genes but with the exception of ABCG1 that was down-regulated (**S1 Table**)  Genes involved in lipid metabolism with altered expression levels at 24 hours.Note the significant up-regulation in the expression levels of the cluster forming genes with the exception of ABCG1.(DOCX)  Click here for additional data file
Genes (21): ABCG1, ACAT2, APOL1, APOL3, CYP51A1, DHCR24, DHCR7, EBP, FAP, FDFT1, HMGCR, HMGCS1, IDI1, INSIG1, LDLR, LSS, MVD, MVK, NSDHL, PCSK9, SQLE
